Paper: PMC10773028 (part 1 of 2)
Gene lists read by software from the paper's tables and supplementary files (Rummagene). Names were converted to human gene symbols, whatever the organism studied; row order is not kept.

Column: 40364_2023_552_MOESM2_ESM.xlsx-Variants_sheet-GENE_oncotsg; 40364_2023_552_MOESM2_ESM.xlsx-Mirror-Unnamed_42; 40364_2023_552_MOESM1_ESM.xlsx-Variants_sheet-GENE_oncotsg; 40364_2023_552_MOESM1_ESM.xlsx-Mirror-Unnamed_55
Caption: Supplementary Material 2
Genes (134): KIT, RB1, B2M, H3-3A, CARD11, IDH2, WT1, MLH1, VHL, FGFR2, CCND1, ATRX, TNFAIP3, ERBB2, MDM4, EGFR, BRAF, JAK2, MSH2, HRAS, CDKN2A, ARID1B, MAP3K1, NRAS, SMARCB1, SPOP, ATM, HNF1A, PTPN11, DNMT3A, SOX9, LMO1, NF1, JAK1, CDH1, NCOA3, BRCA1, GATA1, RET, FOXL2, ABL1, STK11, PRDM1, MSH6, ASXL1, NCOR1, CTNNB1, CREBBP, AKT1, TRAF7, BRCA2, CDC73, SKP2, CSF1R, MAP2K4, NFE2L2, GATA3, NKX2-1, FUBP1, MEN1, PAX5, NOTCH2, PBRM1, MET, TSC1, MYC, DNMT1, PIK3R1, CDKN2C, MYD88, NF2, MDM2, TET2, MED12, BCL2, BCOR, SRSF2, SMAD2, CASP8, PPP2R1A, TSHR, MAP2K1, AXIN1, CRLF2, SF3B1, GNAS, TP53, GNAQ, PTCH1, ARID1A, SOCS1, U2AF1, SMARCA4, NOTCH1, SMO, MYCN, FBXW7, EZH2, PIK3CA, ACVR1B, FGFR3, SMAD4, IKZF1, KDM5C, ARID2, RNF43, CEBPA, KLF4, SETD2, DAXX, PTEN, ALK, IDH1, NPM1, STAG2, PDGFRA, CYLD, KDM6A, AR, H3C2, RUNX1, SETBP1, PHF6, EP300, CBL, CIC, FLT3, GATA2, BAP1, MPL, KRAS, GNA11, APC, JAK3

Column: 40364_2023_552_MOESM2_ESM.xlsx-Variants_sheet-GENE_cancerpanel; 40364_2023_552_MOESM2_ESM.xlsx-Mirror-Unnamed_47; 40364_2023_552_MOESM1_ESM.xlsx-Variants_sheet-GENE_cancerpanel; 40364_2023_552_MOESM1_ESM.xlsx-Mirror-Unnamed_60
Caption: Supplementary Material 2
Genes (782): BRAF, HRAS, CIC, SYK, F13B, PLA2G6, PMS1, RNASEL, TGFBR2, HGF, MLLT10, PRKDC, LOXL2, DAXX, CCR4, FAS, ETV1, NF2, PPARD, UBA52, FZD2, ABL1, DDB2, GNAS, IL13, SETD2, TRIM24, MAPK3, MCL1, SEPTIN9, SPEN, ETS1, ITK, SSTR4, MAP3K13, TOR1A, CRTC1, CEBPA, CDH2, CYP1B1, EPCAM, CCND2, TPMT, DCC, TP63, TFE3, MYH9, BIRC5, EP400, EPHB4, EPHA5, AMER1, MST1R, PML, FANCA, ASXL1, TBX22, NBN, STK11, CDC7, ABCG2, VDR, CDH1, HLF, XIAP, NR4A1, VEGFC, SLC19A1, HFE, TAF1L, CCL3, SMC4, PTGS2, CDH5, FGF4, PHLPP2, UBR5, BRIP1, BTK, TP53, RUNX1, MYH11, RICTOR, MED1, NFKB1, NF1, GSTO2, POU5F1, CYP2C9, STAT3, EWSR1, RAD51, STK36, JAK2, TRPM8, CD4, MARK1, PTPRD, ACP3, NTRK3, DDR2, ETV6, DPP4, ETV4, DHFR, BARD1, TH, MALT1, FGF9, MAGEA4, SH2D1A, NUP93, BLM, TENT5C, MYB, GATA4, HSPA5, VKORC1, DKK1, CDH20, NPM1, HOXA3, PIM1, BRD3, PIK3CG, PALB2, NFKB2, PTK2B, PTPRT, ENG, MN1, TCF3, HSP90AA1, MMP2, RPTOR, PLA2G1B, INSR, PAX5, CD109, ANGPT1, VEGFA, CDH11, ABL2, KLK2, NOTCH1, ARNT, KLF6, KDR, SSTR2, RALGDS, MYC, NGF, FLCN, FGF3, GATA1, CYP19A1, UMPS, ROCK2, BIRC3, FGF14, IGF1, XPC, SDHD, GDNF, CRBN, PTCH1, ERBB3, FGFR4, FOXL2, PLA2G5, LTF, EPHA3, CRKL, CLU, MTHFR, TNFRSF8, SSTR5, IKBKB, FGFR2, CREBBP, KEAP1, DEK, TLR4, PGR, FGFR1, CARD11, MGMT, CDK9, FLT1, EDNRB, DIABLO, TLR3, PBRM1, RECQL4, CASP8, COL1A1, NOTCH3, RAD50, TSC2, ACVR2A, MAP3K1, F2, BUB1B, PLK1, KDM6A, FGF19, IGF2R, CDK12, LTA, HBEGF, SOCS1, NUP214, ROS1, P2RX7, TNFRSF9, GRIN3B, PARP1, STAG2, CA9, DICER1, AFP, TLR2, MSH2, DNMT3A, AURKA, KLK3, BLNK, ARID2, IRS2, IKZF1, SYNE1, TNFRSF4, PLAU, FZD10, SMUG1, MSH6, CXCL12, CDKN2B, MAGI1, SULT1C4, TACR1, GATA2, SERPINE1, CDK1, CD37, TCL1A, MAGEA1, CD40, ABCC1, NRP2, ATRX, BAD, XRCC1, FGF1, ABCC6, PHOX2B, SPG7, MSH3, ITGB2, LYN, CYP4B1, FLT3, BCL2L1, AKT2, ARFRP1, CDK2, NIN, DOT1L, MLH1, REL, CLDN18, LAG3, CBL, MARK4, SMARCA4, SSX1, NSD1, TEK, CCND3, MYCN, HBB, PAK3, PER1, INHBA, CALCR, FANCL, PRDM1, PLA2G12B, CDKN2A, CKS1B, TRRAP, TNFRSF14, KIT, TET1, FH, FGFR3, HSP90AB1, FOXP4, HSP90B1, CYP11B1, NCF2, MED12, F5, CASP3, PLA2G2D, GGH, MDM2, BBC3, FOXO3, SUFU, DPYD, PSMB8, GRM3, VEGFB, ARID1A, CD22, GNA11, POLD1, CD38, PRLR, CCND1, MITF, PARP8, FANCG, FASLG, ABCC2, BMP10, PLAG1, NFKBIA, CD79A, KMT2C, CREB1, KMT2D, INPP4B, TGM7, EDNRA, FYN, PRAME, IL1A, ERCC3, TLR8, TET2, CILK1, SPOP, ITGA5, SMAD4, BCL3, MEFV, TCF7L1, TLR7, SDHC, HRH2, LHCGR, NCOA4, MYD88, FZD8, PPP2R1A, CD274, FGF6, F3, MAF, RNF2, MSTN, CIAPIN1, TPR, KIR2DL1, HDAC2, CSF1R, GUCY1A2, TOP1, EXT1, RUNX1T1, IL6ST, CYP3A4, FN1, E2F1, SOX11, TNFSF10, SELL, PMP22, PAK1, HPSE, G6PD, SMARCB1, NCOA2, HCAR1, EPHB1, BCL2A1, RUNX3, IFNB1, FOXP1, PMS2, SF3B1, FANCC, CASP9, MS4A1, XPO1, CYP17A1, TLX1, KMT2A, CEACAM5, ING4, CXCR1, ALOX12, CDK8, ERCC4, PBX1, CD74, MAML2, SLC5A5, PDGFRA, PTCH2, TGFB1, RRM1, PTEN, TERT, NOTCH2, PNP, DDIT3, RNF43, SMAD3, MEN1, UBC, TLR9, LPA, OPRD1, RPE65, MET, CCN6, GATA3, IRF4, MTRR, POT1, FGF10, ERBB4, ITGAM, KRAS, SLCO1B1, PSMB5, CSMD3, ITGB5, PARP2, BCL10, TLR5, CDKN2C, IDH1, IL13RA2, CTLA4, NSD2, BUB1, S1PR1, PTPRC, UBB, PLCG1, TNKS, EGFL7, SFTPC, AR, FGF23, MTR, CYBA, EZH2, MAPK1, ERCC1, HDAC1, DCT, SOX2, ITGB3, NAE1, ITGA9, CDC73, TNFAIP3, EGFR, SAMD9, TNFRSF10A, TNFSF13B, NRAS, FZD1, HDAC6, IL21R, LCK, STAT4, CTCF, ERG, IGF1R, NKX2-1, BCL2, ABCB1, CXCR2, SMAD2, SLC6A2, NUMA1, LRP2, YES1, CD70, FBXW7, WAS, RARA, CRLF2, NOD2, LAMP1, CASP7, IDH2, ADAM15, SRC, KDM5A, GSTP1, NTRK1, MTOR, VHL, ZNF217, LIFR, FRS2, ERCC2, PLA2G2A, PRKAR1A, TOP2A, PIK3CA, BRCA2, IL2, TRIM33, ALK, SSTR3, PPARA, NUCLEOLIN, ARAF, NFE2L2, ATM, GDF2, CHEK2, MAP3K7, CCNE1, TIMP3, IFNA2, CTNNB1, PDPK1, CALM3, ERBB2, TGM2, ACVRL1, BCL11B, TAL1, ETV5, NUP98, PLA2G2E, ADAMTS20, PRSS1, IL25, GNRHR, THBS1, VWF, GRIN2A, HIF1A, DDX5, PPARG, IL11RA, VCAM1, ADA, TAF1, CDK6, PTPN11, PAX3, MTF1, MBD1, MAPK8, CTSG, MAP2K4, SERPINA1, IKBKE, PIK3CD, GPC3, MPL, CENPE, TGFBR1, SMO, ZNF384, CALM1, KLHL6, PGAP3, CYP2D6, CCNG1, CD44, AKT3, MAP2K1, BIRC2, LRP6, KIF11, TNFRSF10B, MUTYH, WRN, GRM8, IL4, RHEB, PSIP1, CCR5, EIF4EBP1, CBR3, LPP, PGF, AVPR2, TEC, CYLD, ATP7A, TNC, FLI1, CD79B, DST, PKHD1, CDK4, BCL11A, CSF2, SLC29A1, PLA2G12A, CDKN2D, APC, VPS4B, FOLH1, NAT2, RPS27A, ANGPT2, JUN, JAK3, RET, RRM2, KAT6A, SLC16A1, BMPR1A, CHEK1, PDK1, EML4, PIK3R1, SLC7A11, IFNG, BCOR, FGF2, NTRK2, WT1, POLE, RHOH, KDM5C, CTNNA1, S100A9, SGK1, BCL6, SBDS, FZR1, NCOA1, PLA2G10, SLC10A3, EPHA7, XRCC2, BAP1, USP9X, EPHB6, PDGFB, PIK3R2, RB1, ADGRA2, SOX10, ITGAV, PDCD1, RAF1, KNL1, MYCL, SDHB, FZD5, TYR, FLT3LG, PLA2G3, FOLR1, CDK7, CD248, IL4R, TNK2, SSTR1, LTK, EPHA6, IL7R, AKT1, EP300, CYP11B2, CD19, EEF2, XPA, PIK3C2B, FOXO1, MDM4, ESR1, IL2RA, LRP1B, SOD2, ZNF703, TCF7L2, BCL9, GLP2R, ATF1, RPS6KA2, AXL, ADGRB3, SHH, NLRP1, EXT2, TBXT, PDE4DIP, MUC1, BRCA1, AFF1, CDKN1B, GUSB, ZEB2, AKAP9, FANCE, TCF12, CALCA, ITPA, RNF213, ADGRL3, CDA, FLT4, CALM2, FANCD2, CD52, GNAQ, TP73, BCORL1, MAFB, TYMS, CMPK1, PDGFRB, TNF, MRE11, SDHA, TMPRSS2, CYP2C19, NQO1, PLA2G2F, PLK4, TSC1, GNA13, NAMPT, CBFB, SELP, ESR2, MAP2K2, AURKC, GSK3B, PIK3CB, KAT6B, TUSC2, HDAC11, CD151, SPP1, TRIP11, ZNF521, LGALS1, HOOK3, CYP2C8, ALOX12B, AURKB, BCR, PRKCB, FZD7, ITGA10, PAX7, ACE, ITGB6, KLF4, JAK1, PRKCA, PTH, PDCD1LG2, GID4, TSHR, ATP1A3, ITGB1, HNF1A, GSTO1, FANCF, AFF3, ATR, DLL4, PAX8

Column: 40364_2023_552_MOESM2_ESM.xlsx-Variants_sheet-GENE_baird_2005_inflammatory; 40364_2023_552_MOESM2_ESM.xlsx-Mirror-Unnamed_53; 40364_2023_552_MOESM1_ESM.xlsx-Variants_sheet-GENE_baird_2005_inflammatory; 40364_2023_552_MOESM1_ESM.xlsx-Mirror-Unnamed_66
Caption: Supplementary Material 2
Genes (16): CCL8, TCN2, FOLR3, LGALS9, RABL2B, VAMP8, FLT1, IFIT1, PLCG2, MX1, OAS1, TNXB, RNASE1, CSF1R, CLEC10A, HCST

Column: 40364_2023_552_MOESM2_ESM.xlsx-Variants_sheet-GENE_baird_2005_muscle; 40364_2023_552_MOESM2_ESM.xlsx-Mirror-Unnamed_54; 40364_2023_552_MOESM1_ESM.xlsx-Variants_sheet-GENE_baird_2005_muscle; 40364_2023_552_MOESM1_ESM.xlsx-Mirror-Unnamed_67
Caption: Supplementary Material 2
Genes (16): SGCB, SSNA1, MYO10, ATG16L2, GGH, MOB1B, TCEAL9, DYNLL1, ITPR1, TRIB2, PDZK1IP1, CHSY1, KCTD10, GEM, TNC, SEMA5A

Column: 40364_2023_552_MOESM2_ESM.xlsx-Variants_sheet-TF; 40364_2023_552_MOESM1_ESM.xlsx-Variants_sheet-TF
Caption: Supplementary Material 2
Genes (741): CREM, NRF1, SNAI2, TFAP2C, UHRF1, JUN, TIAL1, TFCP2L1, LMO3, SOX10, IRF8, KLF4, MXD1, ETV1, GABPB2, KLF15, SND1, ZNF24, HOXD9, HINFP, BCL11A, CNBP, TP73, ESR1, RARG, RUNX2, PHOX2A, BMAL1, ERG, HR, HIF1A, SPDEF, HOXB7, JDP2, ERF, VHL, PIAS4, TOB1, RORC, HOPX, RUNX1, ELF2, EOMES, ATF3, IRF3, NFATC3, HOXC10, RBMX, SIN3A, HSF1, ZEB1, APC, STAT5A, KDM4C, ETV4, NCOR1, VEZF1, IRF9, CEBPA, SKIL, NR4A1, CBX7, POU3F1, E2F6, SNW1, SOX5, TEAD1, GRHL1, HOXD3, LIN28A, SNAI1, NFIA, CRABP2, GATA4, SP2, ZHX3, ZNF217, BCL6, HOXA5, ATF7, KLF3, WWP1, SEC14L2, NFAT5, ZMYND11, SOX2, AIRE, ID4, NR1H3, NR2F1, MSX2, RBPJ, GATA2, HOXB1, HCFC1, HOXC9, HOXD13, HDAC7, ONECUT2, EN1, TP53, HMGB2, ZBTB5, BACH2, HDAC9, PER2, NR3C2, TWIST1, JUNB, SRF, PPARG, FOSL2, HOXA7, FLI1, SETBP1, ZNF350, GTF3A, NCOR2, LMO2, HOXB13, PITX1, NF1, FOXP3, PHF10, KLF16, MYCN, LDB1, NR5A1, ESRRG, RFXAP, SMAD7, DEAF1, ZFP36, JARID2, ILF3, ZNF444, NR0B1, CTNNBIP1, SMARCB1, TNFAIP3, ZNF76, CREB3L1, POU3F2, LCOR, NFATC4, PTTG1, SOX9, NR4A3, HTATIP2, CREB3, HIF3A, ZIC1, KAT2B, ING2, HOXD1, NFYB, TBR1, YBX1, PDX1, ARID1B, GATA1, EIF2AK2, MYF6, XPC, HNRNPD, EPAS1, E2F5, FOXN4, MAZ, CHD4, FOXO3, MAF, MAFA, MAX, TCF21, HSF2, SLA2, NCOA2, HDAC2, HDAC1, NPAS3, KAT6A, FOXP2, SRSF1, MCM6, HIVEP2, ATRX, EHF, STAT6, SPIB, HES1, MLX, HEXIM1, PITX3, TBP, CTCF, PAX1, PAWR, NFE2L2, NR2C2, TAF4, POU5F1, NR2F2, NFIX, PLAGL1, LEF1, MLLT10, POLR1A, KHDRBS1, KLF9, EGR2, E2F7, ISL1, LMX1B, NKX3-1, RAD51, CDCA7L, ARID3A, WWTR1, NFIL3, PURA, MTA2, PIR, ZNF410, PA2G4, CNOT8, MYOD1, L3MBTL1, TWIST2, CDX2, NR2E3, MEIS1, CIITA, ONECUT1, HDAC4, EGR1, PARP1, NFE2L1, GFI1, ZBTB2, ETS1, E2F2, ARNT, ZNF148, TRIB3, SOX11, APEX1, MED15, NPM1, GFI1B, PML, CBFA2T3, MYBL1, CHD8, TP53BP1, UBP1, ASCL1, PBX2, LRRFIP1, NFYC, SIRT2, UBTF, SERTAD1, ELL, SRY, DNMT1, IRF1, KDM2A, KLF10, GTF2I, TEF, NOTCH3, POU2F2, FOXA1, E2F8, TGIF1, MEF2C, NPAS1, CEBPG, EAPP, SREBF2, DNMT3L, ZNF160, LHX3, BTG2, TCF12, DLX5, TSC22D3, XRCC6, MBD1, ATF4, GATA6, RFXANK, SOX4, NFATC1, SOX6, CBX6, NAB2, RBL1, HOXA11, ATF1, ZBTB16, KLF12, ARID1A, SFPQ, KDM4B, AR, URI1, WT1, ZFP36L1, NKX2-5, NR1H4, HNF4G, ATF2, RELB, RORA, HOXA10, IKZF1, MBD2, GTF2F1, MLXIPL, HLX, SHOX, GABPB1, RELA, FOXA2, NFKBIA, PRDM14, ERCC2, MYF5, SF1, SREBF1, ASXL1, IRF4, MZF1, GCM2, ID1, NFIC, NR0B2, HMGA1, FOXL2, ZEB2, FUBP3, ATOH1, COPS5, HOXB4, MDM4, CLOCK, ETV5, NFKB2, LHX4, VDR, KLF1, SP4, FOXP1, PCGF2, MLLT3, GLIS3, RB1CC1, TLX1, NCOA1, NFIB, ING4, LHX2, ELF1, NELFB, NANOG, MSC, JUND, MAFK, SATB2, RBBP7, TBL1X, HIRA, SPIC, NKX2-2, NCOA6, LMO4, PAX6, GABPA, MXI1, CBFB, TFAP2B, MTA1, ETV3, ATF6, RUNX1T1, TP63, HMGN3, OTX1, ELK3, AATF, BARX2, SRCAP, PROX1, CEBPE, USF1, NR3C1, BTF3, TFDP1, PBX1, NR2F6, PAX5, PAX3, FOXK2, TRIM28, TBPL1, HDAC3, IRF5, SNIP1, ZNF224, HES6, TRPS1, GLI3, NKX2-3, FOXM1, RARA, CRTC1, THRA, ZFHX3, FOXE1, SIM2, RFX2, BTAF1, MAFF, TCEAL1, ZNF239, TTF2, STAT1, PTF1A, CDX1, ASH1L, TFAP4, RREB1, SIRT1, ZNF175, CTCFL, SMARCA4, NFYA, TRIM24, ID3, PLAG1, GTF2B, ATF5, TAF5, HLF, RFX1, POU1F1, UTF1, GCM1, FOXO1, FOXC1, TAF12, SPI1, FOS, ZNF202, YY1, REL, FOXD3, SUGP1, PIAS2, SP7, NSD1, NR1I2, BDP1, ID2, TCF19, KLF7, ZIC2, HMGA2, HDAC5, MED23, BRCA1, PPARD, MSX1, NKX2-1, CUX1, TBX5, SOX3, HOXA4, HAND2, GATA5, NFRKB, BCL3, POU2AF1, SLC2A4RG, COP1, BMAL2, RFX3, TCF7L2, USF2, HEY2, TAF1, STAT4, NFKB1, PAX8, SALL4, FOSL1, CRX, REST, TCF3, HOXC8, RXRA, E2F1, ZBTB17, NR5A2, ZNF143, BRIP1, POU3F4, PRDM1, FOXJ1, MCM2, MEN1, NHLH2, FOSB, NR1I3, HHEX, CTNNB1, GLI1, EP300, KLF2, BARD1, APBB1, RFX5, KHSRP, PTMA, ZSCAN21, ILF2, HAX1, SMAD4, TCFL5, GBX2, PAX4, SIX1, MAFG, MYBL2, MTF1, MYOCD, OTX2, HOXA1, PKNOX1, FOXO4, MYOG, ARX, RB1, MCM4, E2F4, GLI2, TRIM16, HBP1, HEY1, ETV6, FOXA3, FOXH1, TBX3, FHL2, DEK, DACH1, HDAC10, XRCC5, PIAS1, FUBP1, PPARGC1A, KLF8, NPAS2, BRD7, PIAS3, HNF4A, MEF2A, NCOA4, NR4A2, STAT5B, HLTF, MYC, EBF1, ERCC3, FOXF2, POLR1H, NFKBIB, BHLHE41, SALL3, IRF2, PREB, THRB, NR1D1, STAT3, RBL2, MAML1, MRTFA, SPEN, HNF1A, FOXF1, SKI, PER1, MAFB, TAL1, NFE2, EVX1, TBX20, NEUROD1, NFATC2, KLF5, SSB, TBX21, TFEB, LYL1, RUNX3, ZNF300, TRERF1, PHOX2B, TFCP2, TCF7, POU2F1, ZBTB14, EGR3, TBX2, ETV2, SUPT3H, FOXG1, TLE5, SMAD3, MEF2D, ELF4, ING1, ZHX2, EWSR1, LIMD1, POU4F2, GSC, HMGN1, CTBP1, NCOA3, PHB2, ELK4, NRL, ECD, NRIP1, CNOT7, DLX4, ZNF382, PGR, MYBBP1A, FOXL1, HIPK2, ZBTB7A, SMARCA1, BCL11B, PLAGL2, BACH1, HDAC11, KLF11, PITX2, GZF1, CITED2, IFI16, RUVBL1, TRRAP, STAT2, ESR2, MED1, KLF13, ELK1, SMURF2, EHMT2, ETS2, RARB, ABL1, TFAP2A, NSD2, HOXC13, SOX17, TCF4, ENO1, MITF, HDGF, RNF14, SP1, IRF7, NR1H2, PDCD11, HOXA9, CEBPZ, PAX2, DDB2, KCNIP3, SMAD2, DDIT3, IKBKB, IRF6, E2F3, TFDP3, TSC22D1, KLF6, FOXQ1, AIP, CEBPD, MECP2, ZNF383, POU2F3, NUPR1, SCAND1, MYB, KAT5, MXD4, PPARA, CBX8, CREBBP, POU4F1, GATA3, NELFCD, CREB5, ESRRA, NAB1, CEBPB, DBP, NEUROG3, HOXC11, EZH2, BPTF, DLX3, FUS, SATB1, ATM, MTA3, ANKRD1, TEAD4, TSG101, XBP1, SMAD1, ELF3, E4F1, ZNF267, SP3, FOXN1, BIN1, DR1, HIC1, SP100, DNMT3A, CREB1, AHR

Column: 40364_2023_552_MOESM2_ESM.xlsx-Variants_sheet-TFT; 40364_2023_552_MOESM2_ESM.xlsx-Mirror-Unnamed_58; 40364_2023_552_MOESM1_ESM.xlsx-Variants_sheet-TFT; 40364_2023_552_MOESM1_ESM.xlsx-Mirror-Unnamed_71
Caption: Supplementary Material 2
Genes (2316): ATXN2, PER3, KPNA2, TXNRD2, HLA-B, ETS1, TLCD3A, PHGDH, RET, CNMD, SLC29A1, LEP, RHOC, ADAM10, SFTPA1, NEFL, PPP2R2B, NEUROD1, ELANE, TCERG1, ACR, RAP1A, ATXN7, FABP4, BRD3, MSH2, PDIA6, TM4SF1, CBX5, RNF7, PIK3CD, STAT1, CLDN7, KIR3DL1, MMP12, OTC, GRIN2B, MT1F, HCN4, MUC6, MTHFR, NOLC1, FOS, NPHS1, POU2F2, ABCB1, KLK2, GMPS, JUND, ATF2, CYP1B1, PCSK9, CRIPTO, WNT3A, JAK2, MYL7, SH2D1A, IL6R, MCM7, SPI1, ATP1B1, PRTN3, KLF4, F10, SCARB1, PURA, PC, CGB5, ATG7, PMEL, PIGR, MADCAM1, TFAM, HLA-DMB, MIP, PTPA, ICAM2, ACHE, LAMA3, POLD1, MPG, CYP8B1, BCL2, CTSG, MCPH1, LDHC, TBX4, LRRN3, DACT3, HSD17B11, CTNNBIP1, TRAF6, CCNB2, UBA7, MGMT, PTGDS, TBX18, CD28, ZFP42, TLR4, KCNMA1, BHLHE22, TLR9, GHR, NUCB1, UBB, POMGNT1, TFAP4, SNAP25, BNIP3, SOX9, BCAR1, MT1E, CXCL2, RBL2, KRT4, RDX, AKT1, ADAMTS5, EGR1, SULT2A1, DPYSL2, MAPK3, PTGIR, CDC25C, FXN, CSNK2B, ACE2, LHB, SLC6A3, SHBG, CDKN1A, GADD45A, NPAS2, PIAS3, RGS4, COL4A4, HBG1, BAK1, IGF1R, NEUROD4, FABP7, KRAS, DR1, CTCF, BHMT, HMGA2, HR, F9, FGF10, VGF, SPRR2A, SSPN, PRAM1, CTSL, AVP, GLS, TP53, GJD2, LRIG2, SLC22A9, TLR2, CCNE1, HLA-DQA2, HLTF, APOA5, SOX4, SRPX, FASN, CRABP2, ITGA6, MMP14, MATN1, SOCS2, GZMB, LYZ, LTF, RUNX2, ODC1, TAGLN, NQO1, MC2R, POU2AF1, NEIL1, HLA-F, EPOR, KLF12, SIVA1, IL23R, ORMDL3, LHX6, TUBB3, SIGIRR, APOB, GP1BA, HAP1, NPPA, TRH, PPARD, CREB3, SIX4, REPS2, CD33, STAT5A, IVL, KDR, DDX20, DDIT4, CAV1, FGL1, COL18A1, HSPA1A, ALDH1A3, HEMGN, BIRC2, G6PD, NLRP2, E2F4, CARTPT, CTPS1, IFNL2, OSM, UGDH, CD69, HLA-DMA, ALKBH2, FUT4, TRAF2, TDG, GP9, MGAT5B, PRG3, FCGRT, IRF1, SMAD6, IRF2, REEP5, CYP2A6, BCL2L11, IDO1, ADAM17, IGFBP3, ST3GAL4, CRMP1, DST, MMP13, CCK, SIX3, KLF11, FOXL1, HYAL1, SPINK4, HTRA2, PRG2, IL12A, SNAP91, SPRY2, RAD21, HSPH1, PEA15, CXCR1, ENO1, COL4A1, BRD2, XPC, DRG2, SOST, BPI, ST3GAL3, HBA2, BEST1, HAX1, SRD5A3, TK1, AXIN2, CNR1, CHEK2, SPRR1A, KRT7, HLA-DRA, GJB1, RHO, BSG, CORO1C, FABP1, CYP1A2, CARD11, KAT5, TAC3, SLC22A2, TBP, GCSAM, JAK3, RORC, GGPS1, HLA-A, SNAI3, CFB, KRT18, ANXA8, LTB, TMPO, WIF1, GFAP, GLI2, SELP, ACE, IFNA1, PSG1, TSG101, PIN1, JCHAIN, LILRB2, PRL, LOXL2, SART3, IL1R2, ARG1, ERCC1, PPP2R2D, RUNX3, SMUG1, SND1, PRMT1, SREBF1, POU5F1, ABCB4, SOX14, DMRT1, TP53I3, PDE7A, CGA, TYR, SNAPC1, MAFF, BTG3, ULBP1, SP1, FGF7, VEGFA, FTH1, TP53INP1, LMO7, PLAA, SLC2A3, PKP3, MYEF2, CD4, FOXP2, DEK, MUC4, F12, ARF1, SUMO1, FGG, SRR, ABCG2, SPRY1, TWIST2, CD151, BTK, CD46, CDH2, EGR2, MCM10, UGT2B15, ANKRD1, CDK20, RASGRP1, S100A9, GNLY, VCP, TJP1, TAL1, MICA, ASPN, BACE1, COP1, RASGEF1B, SRPX2, MGST1, GJA5, CLGN, ACMSD, HDAC4, IBSP, SMAD3, CD58, SURF2, LTBP1, HIC1, ALPI, HOXA10, MYBL2, PDE6B, TLR6, LIN28A, GTF2I, EBNA1BP2, GUCY2C, SYN1, SFRP1, SOCS3, APLP1, CYP1A1, TBXA2R, CHAC1, HDAC7, CR1, BRCA1, TCN2, ATF4, FGFR3, GKN2, HSD17B2, HLA-G, HK2, KMT2A, HOXB1, OXT, IL4, SREBF2, CCR7, MBD2, HBB, KCNQ3, FAS, E2F3, FST, LNPEP, FOXF1, KRT20, APOA4, TRIM22, RPL3, MYC, KRT14, DNMT3B, STAT2, HPGDS, ELK1, HAND2, F3, CYBB, KCTD11, ACTA2, FCER1A, EDN1, HMMR, BAG1, TNPO1, FDPS, ITGA4, EIF2AK1, NOD2, HAS2, FGFR1, ERBB2, FOXE1, PAK1, F7, ONECUT1, FOXA2, GCM1, ICAM3, IL27, MELTF, SERPINC1, MAT2B, GAST, SELL, S100B, SCNN1A, DYRK1A, ITGB3BP, CFTR, LILRB4, EVPL, TYMS, HNF1A, RRM2, FGF2, TAF7, EPHB2, RORA, FCGR2B, ECT2, CXCL14, PTK6, PTTG1IP, SP3, TALDO1, PPOX, GP1BB, RHOB, IL15, DSC2, SMO, IFNG, CD40, LMO1, FMR1, PSG7, HDAC1, APAF1, CYP17A1, TOP3A, FLG, BLM, LY96, ALDOA, TIMP3, SLC13A4, MTA1, SRY, UXT, RPA2, FBXO32, PRKN, FAF1, ANGPTL4, TEC, APOBR, SAT1, PGA5, RPS6KA3, SERBP1, PGLYRP2, CYP27B1, ID4, RAD9A, IL13, CIC, PF4, MMP28, NEDD4L, ABCC6, TYK2, EIF2AK2, ACTG2, GDNF, PIK3CA, ESR1, IRAK2, DBP, MFN2, BRD7, UTRN, OPTN, BCL11A, ADORA2A, ISG20, RAD51B, KDM5C, MYL2, MSLN, ADAM23, SIRT2, EAPP, SSTR2, SLC4A2, CYP2D6, THRSP, PPL, FCER2, SLC2A1, PROX1, HLX, AGER, TNFRSF13C, FABP5, CEBPB, CAD, FOLH1, IL22, NBN, PLB1, ACAT1, CA12, SELE, RELA, KISS1, CAMP, DLL1, CAPN10, CHRNA3, PTBP1, BCAT1, TNC, KHSRP, ERP44, MAP3K14, SOX7, NMNAT2, NRP1, SIRT1, HINFP, FURIN, CREBBP, LGALS3BP, GSTM1, TOPBP1, WNT11, MNDA, SRD5A1, DDC, GRIN1, ERN1, GINS3, ACACB, ATP5F1A, ZAP70, TLR7, EOMES, HSPA4, FABP6, TNFSF10, STARD3, BCL3, VWF, NOSTRIN, CLEC4G, MFSD2A, TINF2, MEF2D, SP100, PTGER4, BST2, RARRES1, ERAP2, C1QBP, TRIB3, RTN3, WNT7B, TOP1MT, PAX6, IL17C, CD79A, MIA, ID2, PRDX5, EGLN3, KLF6, TPH1, MDK, GNRH1, ITGB3, XPA, PTGS1, CA2, KCNN4, DLX5, CYP2C8, GSS, RNF111, CRISP1, EZH2, SMARCB1, CDKN3, NEUROG3, ALOX15, S100P, F13A1, CSRP1, KLK1, WNT5A, POU4F2, SYMPK, BACH1, MCM8, TBX21, MYH10, HEY2, SERPINF1, IL2RG, NCAM1, LCN2, HIPK2, IAPP, BIRC7, PLAUR, TNIP3, NHLH1, HLA-DOA, PIK3R3, ADA, CPT1A, PCLAF, HTR1A, SCN9A, CDO1, CSF2RA, LGALS9, RRP1B, CSF1, PLK3, BCL2A1, IGF1, PTPRZ1, ALOX5, ETV3, NFE2, BRCA2, BATF3, MYL9, VCAM1, LMO2, PSEN2, CYP2E1, CXCL10, ALB, EDA, DDB2, SOCS1, CDH1, CD8B, TNFRSF12A, FCGR1A, RNASEL, EXO1, RSPO2, RAG2, ANGPT1, EPHA1, DES, SLC19A1, THBS2, BAMBI, MMP11, NDUFA13, NR5A2, NME3, IFNB1, IL1B, PDYN, ETV6, MAP3K1, IL5RA, XPO1, PSMB9, LAMB1, SOX18, MCAM, CD22, ASNS, AREG, TNFRSF9, ECE1, TNFSF4, NR1H4, MAP2, IRF9, CAPNS1, DNASE2, SESN3, TGFB1I1, SDC4, DAPK2, ZNF300, MAOB, FHIT, PTGFR, SLC22A10, PFDN4, CIITA, MYB, TRPC1, RS1, TNFRSF11B, TSC1, PLG, TF, IL6, HCN2, SH3BP2, CYP11B2, SERPINE1, DBF4, CDKN1C, B2M, CD86, PLK1, SLC3A2, IMPDH2, GM2A, MCAT, ATP2A3, ZNF205, BLK, PDX1, LAPTM4B, SLC9A1, EPB41L4B, IL24, MMP9, BUB1B, TAP1, DHFR, GFI1B, NQO2, MMP20, CHRNE, NR1H3, CD6, NCOA3, CACNA1H, TYRP1, RHOA, DICER1, UGT2B4, IL17A, FBN1, TAT, CDCA7, TH, LXN, SURF1, NTS, MAPK7, ITGA2, CDC25B, NSFL1C, MGP, CABIN1, IL5, CDC6, CENPW, ALAS1, HBEGF, ASS1, RNASE2, DLG4, SLC10A2, IL2, FGF8, ENPP2, RB1, IRF5, LIPC, POR, TMEM71, TCF3, DIRAS3, PTHLH, HSF1, TERF1, MPO, NAIP, GCK, SOX3, EMX2, TOE1, IFNA2, UBE4B, APOE, SLIT2, SLC1A3, RXRA, GABPA, MEFV, L1CAM, CRP, ELF4, TDRD1, CYP2J2, NKX6-1, TRIB2, NELFCD, SDHB, VAMP2, PTGS2, ZBTB4, IL6ST, PTEN, CEBPD, BID, LTBR, SPN, OLFM4, UCP1, NPC1L1, DACT1, TRPV6, ILF3, HCFC1, NFATC2, MCTS1, MAT2A, ROS1, GH2, IGFBP1, SOX2, CRYAB, PAPSS2, LBP, MXD1, KRT10, TGIF1, SPRR3, NOX4, PLXNA1, STAT5B, MEIS1, CD2AP, ARF6, ASPM, CAPN6, CRH, BEX2, BARD1, TCEAL1, DMPK, HECA, BLMH, FUS, RAB4B, TBX3, IFNAR1, SMAD7, SLC5A8, ISYNA1, SLC22A3, GLP1R, ADM, COMP, TAC1, BAG2, CTSB, WFDC2, TXNIP, FOXD1, CYSLTR1, MYH9, TGFBR2, ETV2, MAPK14, SLC46A1, GCGR, GPNMB, FGF21, TGFB2, ITGA2B, FCGR3B, HSD3B2, HOPX, CCL3, COX4I1, ME1, SRC, LIN54, PRDM1, GRM2, AKR1C2, POLK, ITGB8, PDGFRA, MTF1, RELN, NR0B2, MLH1, FN1, APP, INSM1, NPY, CXCL5, MAPKAPK3, CCL22, NETO2, PIM1, SLC7A5, DUSP4, CLK3, ESRRA, FAAH, FOXC2, SLPI, UBE2C, CRLF1, DHRS2, SLC31A1, PDGFC, BMAL1, VEGFC, CD38, MMP10, SGPL1, IRF8, MEOX2, CDC42BPG, HNRNPA1, MSMB, STMN1, ADORA1, ANGPT2, NDUFV2, CYP2F1, SCAI, CDC34, IGF2R, MKI67, PTAFR, USP26, AGGF1, CCL4, CX3CL1, ACOX1, GSC, MAD2L1, ROR1, MEF2C, TIMP1, CDT1, NR1I3, LYL1, PRKCB, UPP1, CDKN1B, ESRRG, NEUROG2, COX6A1, FGFBP1, OXTR, HTT, PTPN6, ABCB8, DACH1, ALOX15B, ASH1L, KRT15, CHI3L1, MEF2A, CLU, GSTA1, DDIT3, MMP1, PLAC1, GALNT3, CCNB1, RRM1, TOP2A, NDC80, AGO1, APC, SRSF1, CXCR4, NEUROG1, LHX3, EFNB3, AR, HCK, BCL6, TFPI2, ERVFRD-1, FOXO3, STIP1, HBZ, LSS, NPAT, SLC22A4, USP7, ADRB2, ATF1, PRDX2, HSPA5, HLA-C, COL7A1, MMP3, MDM2, LATS2, SP7, DEFA1, DDX18, ADH6, HMGA1, BMP7, CHAT, CSH1, E2F1, ALDH1A1, DACT2, ANAPC4, DDB1, DKK1, ICAM1, MBP, SLC5A5, AGT, MYOCD, NMU, SLC6A6, POU1F1, SIRT6, CFI, ITGB4, PAX5, PERP, BCL2L13, SOCS7, SCARB2, SLC5A1, PNRC1, JUN, PTGDR2, HOMER3, MKNK2, NR5A1, NR4A3, CCL7, ART1, SLC2A2, SYK, PRSS50, ADGRB1, GADD45G, FHL2, SKP2, DISC1, SOD1, EGR3, DCN, MUC5B, POU3F2, WBP1, APEX1, FLT3, MAOA, APOC3, GAD1, CCR4, CALB1, ADORA3, ERP29, HSD11B2, ADIPOR1, DLK1, P2RY10, RUNX1, HPR, CIDEA, PDGFB, SP4, ASPH, CCL19, SALL2, MAP2K4, SIDT1, LHCGR, MYH6, PECAM1, RETN, PRSS8, TFRC, KLK3, VEGFD, SLC7A1, SETDB1, FOXC1, HDAC9, BTRC, ATF3, STK11, MYOG, ATF7, CYC1, SCT, TGFB3, TNFSF11, PPARGC1A, JUP, CCL17, HLA-DPA1, CLCN5, RLN1, STMN2, ESR2, RCC1, SYP, CDH17, CCNG2, FOXO1, CRISP3, DOCK1, ZHX2, TXNRD1, CCN1, NLRC4, TRAF1, TXN, CTSS, BABAM2, SLC8A3, NKX2-1, IFITM3, CHD8, PARG, GATA5, WAS, ABCG5, AGTR1, PFKFB4, PER1, PEG10, DCT, CRHR1, ACTC1, E2F6, TLX1, SERPINB5, PRDM2, ATG5, HBA1, ETV1, AKT2, GUSB, STS, EIF3M, CD8A, HBP1, SLC20A1, SLCO1B3, TNFSF14, CCR2, POSTN, ABCG8, HOXB8, IFNL1, CLEC4C, CD14, LPIN1, FGF1, CRX, CSF3R, KRT16, PON1, SMAD1, CXCL1, FGL2, MDM4, BCL2L1, CDKN2A, PCK2, RAD51, PHLDA1, IFIT3, CCL13, PRM1, MMP2, DBI, RPRM, IRF3, GSTP1, AXIN1, CRY2, XAF1, ERAP1, CDX2, NPPB, CCND1, CITED2, KIT, CD36, SMARCD3, CCN2, ANPEP, ETF1, PIP5K1C, TNFRSF21, B4GALT5, YES1, GJA1, FBLN1, NAMPT, PTPN13, LEFTY1, ACRV1, MYBL1, ABCC1, SLC6A4, TFF2, CD68, AKR1C3, CD82, JAK1, EGLN1, AGR2, ZFHX3, ADIPOQ, NFKBIA, CASP2, GALT, BDKRB1, LITAF, ITGB2, ATAD2, FBP1, ALPL, MC1R, FADD, COX7C, SIM2, BTG2, TNF, MLYCD, ERO1A, SPAST, HES6, BMP4, OGN, IL10, CCL2, GPA33, TERF2, NOTUM, DBH, ABCC2, HLA-DRB5, NOTCH1, LOXL4, IL32, LAMTOR5, TICAM1, TXN2, FOXM1, FXR2, P2RX4, SFRP2, CSH2, CD59, STAT3, IGF2BP2, DLL4, PRAME, MITF, SF1, CST5, CDK4, NANOG, TTK, THBD, FLT4, HPSE, PGF, SFTPB, KCNQ2, CTLA4, ACAT2, LRP5, GBA1, CSF1R, CASP1, VDR, PNOC, HMGCR, TSHB, AKR1B1, NOD1, STIM1, E2F2, NRCAM, FGA, GATA6, SYTL4, EZR, EP300, HPSE2, ALDOB, NPHS2, AURKB, RFC3, NR0B1, BAP1, KLF8, ZNF268, HOXA4, NUCLEOLIN, TFDP1, MGAT5, LMTK2, ACAN, IDO2, HEY1, GC, CDH11, PSG5, CDA, PGR, GNAS, CCR6, E2F7, ITGB7, SCG3, HOXC8, HYOU1, PCSK1, MCM4, ALOX12, PLAU, TAP2, LGALS1, LPAR2, ZNF175, REN, FKBP4, CNTNAP2, MAFA, NKX2-5, PAX2, COL1A2, GABRB3, CCL5, SPAG6, EPCAM, CXCL12, ALX4, NGF, FGF9, MYH11, UBE2D3, PTH, PTN, VSX2, SLC15A1, CCL20, FLNA, HMGB1, CLDN2, BDNF, CIAO1, GOT1, MSC, MTDH, NCF2, MLANA, CHRNA1, DCK, AFP, FOXA1, CYP19A1, LMO4, ERBB3, CEACAM5, VCAN, GPX1, CHKA, TANK, TNFAIP3, CEBPE, MAP1LC3A, SEPTIN7, ELMO3, L1TD1, WNT2B, DCST2, YBX1, EGLN2, RGN, PARP1, SLC9A3, MYCN, CPT1B, DAPK1, GDF3, ATF5, PBX1, ASXL1, GREB1, FANCA, PHOX2A, LCT, PFKFB3, GSK3A, RPLP0, NOX1, AKAP12, AQP3, LMO3, DKK4, ZNF652, HLA-DPB1, NOS1, PLIN1, APOA1, PDGFA, BAALC, MCM5, FMO4, TGFBR1, SMPD1, SCD5, HLA-DQA1, FASLG, DNASE1, APLNR, PROC, GUCY1B1, WNT2, RARA, GJC2, PHB1, MSR1, SAA1, ACADL, CASP7, CLDN3, ITGAM, MME, STARD7, KCNJ11, ENG, THY1, PIP, MSL1, CD163, HNRNPA2B1, CRTC1, CXCL9, MPZ, NTF3, CKM, UHRF1, TSHR, SLC26A3, SETD2, TBX5, PCYT1A, CDK6, SERPINB2, PRKCQ, FLI1, HOXA9, BMP2, PCK1, PDK4, PRF1, TDO2, KLF2, UBE2I, CDKN2C, SLC2A4, SQSTM1, FAP, ADRB3, ARG2, GYPA, ERCC4, CCNA2, HOXB13, IGFBP5, TAPBP, RUNX1T1, RASSF1, HNF4A, CDH6, DEFA5, PRKAB1, DDX21, MEP1A, MCM6, CASP3, WWOX, SERPINB9, COL10A1, CETP, S100A10, MAD1L1, PANK2, PLIN2, POLR2C, IFNL3, HSPA6, LCK, VEGFB, HOXB4, NCF1, FMO3, PLD1, PTMA, ESCO2, SMAD4, GP6, RARG, IGFBP4, FOSL1, HSPB8, CD1D, XIAP, MET, WEE1, YWHAQ, RBBP8, ALOX5AP, SOX1, KRT5, EIF4E, DUSP1, PKLR, TCF7, DNAJB4, FSTL3, ABCG4, CAT, AKR1C4, PRKCE, PDIA2, UGT2B17, ETS2, FGF4, FOXP1, ERG, CXCR2, CASP9, AHR, WRN, SIGMAR1, CDH5, ABCC3, IRF4, GIPR, TCF7L2, ALK, TLX2, ASCL2, NPSR1, TAF4, NRAS, CRABP1, PDCD2, RSF1, GPR39, TNFAIP6, GTF3C1, TGFB1, SERPINB1, NTRK3, SPARC, MIF, SLC22A6, CASP8, NKX3-1, PDHX, S1PR1, PRC1, CENPH, SNCA, EPAS1, S100A7, DRAM1, VMP1, CCR5, WASF2, SCNN1B, C4BPB, CTSK, DEFA6, IL23A, CCND2, SNCB, TP73, CREM, NRIP1, NR2E3, PON2, PTPRO, PGK1, SLC22A8, CISH, THBS1, CBFB, TG, H2AC8, ULK1, CABLES1, KIN, PELP1, SLC39A1, NOL7, PROM1, LRBA, TOMM34, IL2RA, DNMT1, HSP90AA1, CREB1, APCS, CYP27A1, PAEP, HOXA7, DNMT3A, TNFSF13B, ACVRL1, CHD4, ATM, PPP1R3C, CALD1, NAB2, IL7, CHRNB4, CAV3, PRKCA, G6PC1, FGB, IL33R, KL, IL18, GNRH2, CYP2C19, HRAS, PTP4A1, ABCC4, PPBP, IPO7, CKS2, MTA3, ACTA1, DUSP6, NDRG2, IKBKE, SPHK1, UGT2B7, IER3, SFTPD, UTF1, JAG1, EBI3, CCND3, CD19, DUSP10, GATA1, GDA, GFER, IL11, ERCC2, RECK, SRF, FABP2, DRD1, PTTG1, NR1I2, LILRB1, CCNT1, TPO, SEMG1, PSMD11, CERS2, CBS, ACOT7, AMACR, ITGAV, CYP2B6, H2AX, FUT7, SDC1, PPARG, NRXN1, CD3G, NRF1, BRS3, RRAS2, ELAVL1, PPP1R13B, SHH, CYP4F12, TNFRSF11A, ST3GAL1, CDK5R1, ASCL1, HIF1A, FKBP5, U2AF2, LIN28B, APOD, DCST1, G0S2, NDUFV1, CYP3A5, TCF12, GCG, CRY1, TNFRSF1B, NFYA, CHST4, GTF3C2, STK39, HDAC8, MDC1, HLF, MICB, POLD2, ASAH1, IL1RN, EPO, MYCBP, NR3C1, OLR1, ISL1, H2BC21, ITGAX, MYCL, OPRM1, MTTP, RIGI, CLCNKA, PRODH, PML, TCF4, MCM3, SGK1, DDR2, CHEK1, COL11A1, HES1, PPIG, ACLY, PRNP, DNASE2B, EAF2, CDK7, OAS1, F8, ELF1, ZNF202, CCNA1, LGALS3, CFLAR, NES, XBP1, WNT4, RARB, NFKB2, TPMT, TIAL1, BLTP3A, IFNLR1, MAP4, LAT, SUMO2, PLA2G2A, CFH, SERPINA3, TAF12, RAB3A, KLF9, IGF2BP1, HIP1, ANTXR1, FDXR, CD24, RAG1, NCOR2, PTGES, ELOVL6, PENK, MSH6, LPL, OCA2, SHC1, ALAS2, ITGA9, PNRC2, DCBLD2, CCR1, FSHR, AMH, ATP6V0A2, DRD2, PLOD1, CSNK2A1, TBXAS1, FOLR1, PVR, HSPA8, A2M, BAD, CD83, ADRA1A, EGF, HMOX1, YY1, NFKB1, PEBP1, ZNF217, ATP6V0E1, RRM2B, CARD8, HMGXB4, IL12B, ADAMTS1, SLC10A1, SAMD4A, SCTR, ELN, SLC1A4, KDM2A, PDE6A, UCP2, PMAIP1, POLB, TFF3, INSL3, NFATC1, ARHGEF1, TBXT, ABCG1, NF1, MPL, MAP1A, GCLC, MNAT1, PPARA, ABCB11, CDAN1, KRT19, EGFR, NTRK1, TPT1, CASR, HDAC5, GK, DGCR8, GDAP1, GDF15, FAM162A, PDE5A, CHGB, ADAM12, POU2F1, NGFR, EPB41L3, SLC34A2, CDC25A, RACGAP1, ACACA, HDAC2, GABRE, DNAJC3, BACE2, POLA1, STAT4, RAC1, VLDLR, SLC19A3, RBP3, SPP1, CD74, CYFIP2, GML, TWIST1, BIRC3, AMHR2, BECN1, SLC25A27, MCL1, COL11A2, EDEM2, CHRNA5, GRK2, IFI16, LAMC2, RIPK2, BBC3, GTF2B, HP, WDR5, TNFRSF17, SSTR1, CHUK, FES, FGFR4, WFS1, DHX9, CYP7B1, IL21, PDK2, LTA, DAP3, ITGB1, TFF1, DHCR24, CCNC, CDK1, TP53BP2, TRPM1, FSHB, DEFB4A, TGFA, IRF7, CALR, HLA-DQB1, GSK3B, CHGA, INSR, WASF3, CD247, BAX, TIMP2, DGKG, JUNB, MAPK1, S100A6, PDHA1, DCC, HGF, DOK1, NOTCH3, SNAI1, PLTP, DSG4, HPGD, HLA-E, P4HA1, KLF5, SLC39A3, LDHA, EFNA1, TGFBR3, IFNGR1, IHH, CRHBP, PDCD1, ATP2C1, ACSL1, CXADR, APOM, MX1, TNNI3, KISS1R, HSD17B6, HOXA2, LTC4S, LGALS4, CTSD, FGF19, PTPRC, EPHA2, CDKN2B, KLF1, RXFP2, NCOR1, SULT1E1, MAF, S100A4, FHL1, MACROD1, NAT1, ZFP36, DNM3, HSP90AB1, PLAT, GBP1, DAB2, CYP3A4, ADH1A, BHLHE40, BAG3, SESN1, IRS2, IL1A, TAF1B, KCNH2, KRT12, GLRA1, ZEB1, ABL2, CDC20, CD2, HEPH, XRCC1, MECOM, TOP1, COPS5, KLF3, EPHA3, HOXB7, SATB1, MMP17, LIPE, RLN2, PLAGL1, GYPB, MSX1, BGN, RECQL4, KRT13, LOX, CD99, HLA-DOB, VIM, RPS3A, TSLP, ATP2A2, TLR10, PCSK6, TNFRSF10B, TEK, CCL21, ZNF148, SOD2, OCLN, GSC2, PER2, TNFRSF10A, EREG, COL2A1, POU4F1, TRPS1, LEF1, MAPK8, CDK2, REG4, PTPN1, HSD17B1, CCL26, SFTPC, PTGER2, IL1R1, GATA2, SALL4, PCSK2, WT1, ADIPOR2, ABCA1, PADI3, B4GALT1, CDC42, MT1G, SLC25A20, CES1, TOMM70, LDLR, GPX4, STAR, HBD, CYP24A1, UBE2S, SCARF1, MS4A1, C1QB, GAPDH, CYP7A1, DLC1, CA9, ETV4, TLR3, NR2F1, NOS2, FUT3, GATA4, ARNT, IFNA13, PODXL, SEMA6A, PSMB10, SHMT1, HDC, SYN2, IL3, HLA-DRB1, MAVS, OGG1, GAS2, LRP1, SIAH1, IKBKB, VIP, HESX1, POLE2, MUC1, TERT, CDH3, CTNNB1, NDRG1, PCNA, ITGA5, ADRA2B, ID3, UGCG, RND3, ST3GAL5, CNP, CSF2, HOXD9, MCM2, MUC17, DKK3, MAP3K5, SLC9A2, HMGCS1, MAP1LC3B, SKIL, ID1, CYP2C9, SLC16A1, CXCR3, RPTOR, CD44, ACO1, SNAI2, PRDX3, STAT6, COL1A1, IL2RB, AICDA, CSTA, SET, EXT1, CARM1, CEACAM1, PSIP1, CXCR5, SMARCA1, CYP11B1, METAP2, GATA3, F2R, ST6GAL1, CLOCK, MMRN1, SOX10, HSPA1L, TFAP2A, HSD3B1, LGR5, IL12RB2, HSPB1, PAX3, ELF3, PPP2CA, RASGRP3, APOA2, DNTT, MTF2, BIRC5, TPH2, ING4, FOXP3, BDKRB2, TSC2, TMEM158, NR1D1, PMP22, TAF1A, TGM4, UBC, KRT17, CD80, NT5E, DMD, ITGAD, KLK4, HLA-DQB2, NR4A1, ING1, NFKBIB, ECM1, AXL, GH1, KIR2DL3, GRPR, HSPD1, KIF2C, FOSB, NUPR1, GUCA2B, FUT2, PSMC5, ABCA3, EDNRB, SPRR1B, IRAG1, TMPRSS2, KLF10, ERBB4, COL4A3, PBXIP1, TP63, AURKA, CEBPA, CCR3, GRHL2, RELB, CD40LG, ASF1B, ACP5, C3, SFN, CCL11, FZD1, NR2F6, PSEN1, ACKR3, PDGFRB, HRK, ADH5, VHL, GLCE, REST, RBL1, MUC2, HAMP, MMP7, NOS3, CUX1, DCDC2, CR2, SCD, CYP11A1, ILK, HSPA1B, CD34, HBE1, SLC39A8, PPM1D, FLT1, PDK1, CEL, FDFT1
